Gene lists read by software from the paper's tables and supplementary files (Rummagene). Names were converted to human gene symbols, whatever the organism studied; row order is not kept.

Genes (35): BCL2L11 AR CDH1 MAPK1 ZNF304 CASP3 BMF TNFRSF10B PAK1 TP53 MAPK3 CASP8 PIK3CA MCL1 SIK1 CDKN2A CEACAM6 ITGA5 NTRK2 SRC PTK2 AKT1 PTRH2 BAD STAT3 CXCL8 EGFR CTNNB1 BCL2L1 BCL2 CEACAM5 ITGB1 ITGAV CAV1 DAPK2
Column: 41598_2025_21891_MOESM1_ESM.pdf-0-RMS1

Genes (35): RAF1 MET RANBP9 EPHB6 IFI27 NFE2L2 RAD9A BRCA2 PRKCI DOCK1 VTN PRP4K PDCD4 CRYAB CD24 ELANE FGF2 SESN3 MNX1 PHLDA2 HAVCR2 VPS37A IQGAP1 PRKCQ ZBTB7A KDR RB1 HK2 KL PARP1 COL13A1 MDM2 SESN1 INHBB SP1
Column: 41598_2025_21891_MOESM1_ESM.pdf-0-PLG

Genes (34): CTNNA1 RHOQ RAC3 SPHK1 OCLN NGF GKN1 NDRG1 HSP90B1 PCNA GSK3B ATF2 TP63 STK38 SRSF3 S100A7 OGT ADAMTSL1 NKX2-1 SIRT6 EHMT2 FOXA1 KRT14 PITPNC1 SERPINB1 ACP1 AFAP1L1 F10 ID2 HSPB1 CRABP2 F3 CEACAM8 ONECUT1
Column: 41598_2025_21891_MOESM1_ESM.pdf-0-JUP

Genes (36): BIRC5 CFLAR CCND1 CTTN MTOR ITGA2 IGF1R BSG DAP3 CALR PTEN FN1 BDNF CYCS TLE1 IGF1 BRAF ANGPTL4 PTK2B ITGA3 CDCP1 HIF1A ILK TLE5 ERBB2 STK11 TIMP1 RHOA BCAR1 ITGA6 CSPG4 PDK4 ANXA5 MYBBP1A AKT2 BAX
Column: 41598_2025_21891_MOESM1_ESM.pdf-0-PTGS2

Genes (32): VEGFA TWIST1 ROCK1 PRKACA MGAT5 PIN1 CPT1A PAK4 PTPN11 PDGFRB UBE2C HMOX1 SDCBP NRAS ZNF32 BMP6 ABHD2 CASP10 SPIB SLC2A1 KDM3A LMO3 ZEB1 PLAT PRDX4 BNIP3 ELK1 BNIP3L TLR3 TUBB3 YWHAZ TRIM31
Column: 41598_2025_21891_MOESM1_ESM.pdf-0-LTF

Genes (35): IL6 CCR7 NOTCH1 ATF4 CDKN1B ITGB3 HRAS THBS1 CDK11B KLF12 NQO1 PIK3CB CLDN1 MYC SMAD4 CDKN1A PYCARD CCAR2 PLK1 LGALS1 RHOG XIAP PLAU MUC1 CDK11A MSLN BID SESN2 NTRK1 GRHL2 KRAS PLAUR BIRC3 RAC1 PPARG
Column: 41598_2025_21891_MOESM1_ESM.pdf-1-MAPK8

Genes (35): PPP2R5A CDC25C CCDC178 MAD2L1 ARHGEF7 BCL2L15 BCL2L2 CD151 BUB1 PPP2R1A SLCO1B3 FER TP73 ITGB5 PDCD6IP BUB3 DLG1 GLUD1 CDK1 RPS6KB1 FASN TPM1 BST2 CCN1 MYH9 SNAI2 SIRT1 SETD2 PTPN1 NOTCH3 MMP11 COL4A2 PPP2R2D CTNND1 SHC1
Column: 41598_2025_21891_MOESM1_ESM.pdf-1-ITPRIP

Genes (37): MAP2K2 ARHGDIA CSK IKBKG XAF1 IRF6 TNC FBLIM1 GNE TFDP1 ENDOG SFRP1 BIN1 ACTG1 TIAM1 ANKRD13C RACK1 CASP2 SERPINE1 NTRK3 PXN CEACAM4 SLC39A6 RHOC ARHGDIB FOXO3 CTBP1 CCDC80 TAGLN SMAD7 PDPK1 CRYBA1 MAP3K1 PIK3C2B ANGPTL2 EZR FOXC2
Column: 41598_2025_21891_MOESM1_ESM.pdf-1-MIR181A1

Genes (36): YAP1 HMCN1 RPS6KA3 PIK3R1 E2F1 PRKCA TNFRSF1A MAP2K1 CLU LGALS3 ITGB4 TGFB1 BAK1 TSG101 CDC42 CDKN3 CD44 EGF MMP2 DAPK1 AKT3 SKP2 MAOA RELA CXCL12 ITGA4 FADD SPINK1 CPEB2 MTDH HGF PIP5K1C SERPINA1 PIK3CG ABHD4 CASP9
Column: 41598_2025_21891_MOESM1_ESM.pdf-1-CHEK2

Genes (36): NTF3 PPP2CA TNFRSF12A APOBEC3G MAPK11 TNFSF10 CASP6 TRAF2 CXCR4 LPAR1 ETV4 LATS1 LRP1 GLI2 ADCY10 SIRPA RIPK1 PIK3R2 PIK3R3 EEF2K HTRA1 BAG1 PTHLH PAK2 CDH3 PAK3 CEACAM1 SIK2 SFN GLO1 CD36 S100A4 RBL2 GDF2 PTK6 HMGA1
Column: 41598_2025_21891_MOESM1_ESM.pdf-1-CBL

Genes (10): SOD2 EPHA2 EDA2R FAS ABL1 MMP9 MTA1 SIRT3 MYO5A CCN6
Column: 41598_2025_21891_MOESM1_ESM.pdf-2-MMP13

Genes (10): RHOB EDAR CCN2 MAP3K7 DYNLL2 SH3GLB1 TSC2 BAG4 CRIPTO PPP1R13B
Column: 41598_2025_21891_MOESM1_ESM.pdf-2-SCRIB

Genes (10): CEMIP PRKD1 QSOX1 RBFOX2 OLFM3 LDHA TLN1 SMARCE1 SPP1 ANXA2
Column: 41598_2025_21891_MOESM1_ESM.pdf-2-HOTAIR

Genes (10): EEF1A1 SATB1 LTB4R2 AFP CD63 PBK ITGA8 MAVS CEBPB NOX4
Column: 41598_2025_21891_MOESM1_ESM.pdf-2-FASLG

Genes (9): EZH2 EDIL3 LAMB3 LAMC2 CDH2 ZEB2 LAMA3 CSNK2A1 EIF2AK3
Column: 41598_2025_21891_MOESM1_ESM.pdf-2-CEACAM3

Paper: PMC12575726
